Paper: PMC8005056
Gene lists read by software from the paper's tables and supplementary files (Rummagene). Names were converted to human gene symbols, whatever the organism studied; row order is not kept.

Column: jpm-11-00231.nxml--Gene_Protein
Genes (11): SLC17A1 SLC22A12 PDZK1 SLC2A9 SLC16A9 ABCG2 INHBC SLC22A11 NRXN2 RREB1 GCKR
